Paper: PMC6732318
Source: Rummagene, which extracts columns of genes from supplementary tables. Genes are given as human symbols even where the study used another organism, and not in the table's order.

Column: MGG3-7-e911.nxml--Disease_association
Caption: Genetic testing of 20 genes implicated in PCD and CFTR (Table **1**)  Genes analyzed for the presence of pathogenic/likely pathogenic variantPCDPCD; OFD1Cystic FibrosisSMDP1SMDP2SMDP3SMDP4SMDP5A1AT deficiency
Genes (5): ABCA3 CSF2RA CSF2RB SFTPB SFTPC
